Source: Rummagene, which extracts columns of genes from supplementary tables. Genes are given as human symbols even where the study used another organism, and not in the table's order.

Genes (5): MC5R, MC4R, MC3R, MC1R, MC2R
Column: fneur-04-00021.nxml--MCR
Caption: There are five MCR subtypes (MC**1**)  MCR distribution, affinity, and functionsMC1RMC2RMC3RMC4RMC5R

Paper: PMC3591751
